Paper: PMC11695831
Source: Rummagene, which extracts columns of genes from supplementary tables. Genes are given as human symbols even where the study used another organism, and not in the table's order.

Column: 41467_2024_55576_MOESM4_ESM.xlsx-Sheet1-Hs_NAME
Genes (9): CACFD1 DUSP10 GSTT2B NEDD4L NFKBIA PRDX2 RAD50 SOD2 TRIB2

Column: 41467_2024_55576_MOESM5_ESM.xlsx-Sheet1-Hs_NAME
Genes (16): AARS1 AMT BCAT1 GARS1 GHITM GLDC HSP90B1 MTHFD2 NARS1 PINK1 PRKN SARS2 SHMT2 SLC7A1 USP54 WARS1
